Gene lists read by software from the paper's tables and supplementary files (Rummagene). Names were converted to human gene symbols, whatever the organism studied; row order is not kept.

Genes (57): ABCA13 ABCC3 ACCS ACOXL AEBP2 B3GALT5 BACH2 BBS9 CNTLN CNTNAP5 COL9A1 CREB3L1 DENND1A DOCK1 EMP1 ERG FBXO32 FCRL3 GLCCI1 GPD1L HDAC7 IQGAP1 IQSEC1 ITGAX LCP2 LEPROTL1 LRRC4C LRRC7 LYN LYPD1 MTMR14 NAMPT NTNG2 NWD2 PADI6 PCDH15 PHC1 PUM3 RBFOX3 SCN10A SETMAR SETX SGIP1 SGO1 SH3RF1 SLC11A1 SMARCD1 SOX13 SPATS2L SRGAP1 ST6GAL1 TCIM TLCD4 TRAF3IP2 TTC7A VPS50 WSCD1
Column: ncomms8270-s2.xlsx-Sheet1-Unnamed_3
Caption: Supplementary Data 1The detailed information of 115 SNPs analyzed in validation 1

Genes (4): ACCS DEFB1 ITGAM ITGAX
Column: ncomms8270-s1.pdf-17-Unnamed_5
Caption: Supplementary InformationSupplementary Figures 1-12, Supplementary Tables 1-16, Supplementary Note 1 and Supplementary References

Paper: PMC4458882
